Paper: PMC11189539
Source: Rummagene, which extracts columns of genes from supplementary tables. Genes are given as human symbols even where the study used another organism, and not in the table's order.

Column: 41598_2024_Article_64928.nxml-Table_1-Immune_cell
Genes (14): NOS2, HLA-DPB1, MS4A4A, HLA-DRA, CEACAM8, CD1C, HLA-DQB1, HLA-DPA1, CD79A, CD163, PTGS2, NRP1, CD8A, ITGAX
